Paper: PMC6412103
Source: Rummagene, which extracts columns of genes from supplementary tables. Genes are given as human symbols even where the study used another organism, and not in the table's order.

Column: mmc1.docx-2-Gene
Caption: Supplementary material
Genes (26): PRF1, GATA3, LGALS1, CALR, BPI, TRA, RFX5, RUNX1, PGLYRP1, ARG1, CD3G, HBD, GZMA, HMOX1, LAG3, LEF1, GZMB, CA1, IFI27, CD163, SLC4A1, TNFAIP6, HP, CA4, ARG2, CITED2

Column: mmc1.docx-4-Gene_Symbol
Caption: Supplementary material
Genes (24): SCYL1, STEAP3, BRPF3, RBM17, ABHD2, PRPS2, TAF3, IRF2BP2, GRIPAP1, COG1, PRPF8, ZNF317, LURAP1L, FOSL2, FAHD1, RPP25, USP42, ASAP1, TFG, MAGOHB, EML4, ARF1, XRN2, LYAR

Column: mmc1.docx-5-M00017_ATF_P_4_219E-6_N_223_16_4
Caption: Supplementary material
Genes (114): ARFIP2, CNOT2, IFNGR1, CXCL16, GLOD4, CIRBP, FRAT1, SAP30BP, DIDO1, HMG20A, EPG5, MGAT2, PRMT1, CKS2, CNIH4, AP3D1, PNKD, JPH3, IKBKB, ARL4C, ACSL5, COPE, TSC22D3, ENO1, CMIP, MX1, ARPC5L, ZC3H4, MRPS15, CSNK2B, INPP1, AGPAT3, NHSL3, MDN1, ELP1, MARCKS, FOSL2, CTSB, CCDC47, MYOF, ELOVL5, AP2B1, CUTA, FOS, EIF3D, NLRP1, ELAVL1, DHX30, MRPL49, GRN, KIF1B, STYXL1, HSP90AB1, DNAJB6, CLPTM1L, BICD2, HSPD1, IL10RA, SARNP, ANXA11, ATF3, LILRA3, ZC3H15, CCND2, EIF3A, PLPP5, CCNK, ESD, C11orf24, CREB1, APBA3, CENPW, BLNK, OTUD4, FCAR, ELL2, CTCF, DNTTIP1, ADAP2, BCAT1, CD2AP, CIB1, BIN3, LILRB2, CD81, EFCAB14, CDC25B, CTBP1, ACTN1, CALM3, ISG15, LAP3, NAGK, UFL1, MACROH2A1, DDX18, RNF213, HLA-DQB1, DLGAP5, CNOT8, HSPA5, CLCN3, RAB5IF, ARF1, MAP1LC3B, AQP3, DNAJA4, ING3, MAP2K1, CNDP2, BTG1, DUSP1, MAGEH1, DNAJB11

Column: mmc1.docx-5-M00017_ATF_P_4_219E-6_N_223_16_4_1
Caption: Supplementary material
Genes (84): RNF114, SNRK, RGS1, RNF138, SNX17, U2AF1, SRPRA, TIAM1, MORC2, PMAIP1, TGFA, UBQLN1, WDR1, NUP62, UHRF1, SPG7, PWP1, TAP2, TERF2, ZNF133, UBE2J1, USP4, TAF3, P4HB, WSB1, VAMP3, SGK1, PSMA3, SOCS3, PILRA, CYTH4, SERPING1, SMYD2, SEC61A1, NCK2, NFIX, PPP4R2, PDLIM1, NUCKS1, TOP1, USP31, SART1, SRSF9, PRC1, PDE8A, PSMA7, RBM34, SCAF11, NFATC1, SMARCA2, RBBP5, SND1, SNN, ISCU, SURF1, SLC27A3, YWHAQ, OGDH, NGLY1, NUP42, GGNBP2, TLE3, TFIP11, UBASH3B, XPO7, SRPRB, PSMB8, RIPK2, RUNX3, USP7, SRSF5, TUFM, SLCO4A1, SCML1, NXT1, SRSF1, TRIM44, ZNF317, XRN2, SNRPB, SON, UBN1, ZC3HAV1, NAMPT

Column: mmc1.docx-5-M00678_Tel-2_P_2_019E-5_N_123_9
Caption: Supplementary material
Genes (108): FCAR, POLRMT, SRSF5, RNASE6, PRAM1, MRPL47, C11orf24, SRSF4, SSBP1, RBM8A, AP1M1, SNRPB, ELK3, DDX47, PNKD, ARIH2, PRF1, IDH3B, PSMB10, DHPS, CLN3, CD63, CORO1C, PMAIP1, CFAP298, DHX8, FAS, IFIT2, CYSTM1, HNRNPD, KMO, NUP54, MRM2, HBZ, MDH2, OPTN, BIN3, ZMYND8, TSG101, SH3BGRL, FCGR3A, VPS13B, SMAD3, DLGAP5, UBE2F, PDE8A, IKBKB, TRIM44, TADA3, OAS3, OTUD4, MRPL49, LILRA3, RAB24, TRMT112, FNTA, VAMP3, CLU, ZNF274, SLC12A7, BLNK, SP100, POLR2E, CLPTM1L, ENO1, ARHGAP45, DNTTIP1, AKAP13, STYXL1, TAPBPL, IFRD1, RUBCN, ARPC5L, GMEB1, BST2, SARNP, WDR1, EIF2B1, ARFIP2, NHSL3, SIGMAR1, AAK1, ITGA2B, USP11, CCR1, SUPT7L, ACSL5, SART3, ADA2, DAPP1, TMED10, SART1, SRRM2, TRAPPC10, PSMB1, CORO1B, TLR8, ZER1, TMEM230, DPP3, RBBP7, CSNK2B, MRPL27, SBNO2, SEC61A1, PSTPIP1, ELAVL1, SLC75A1

Column: mmc1.docx-5-M01045_AP-2A_P_2_630E-5_N_128_9_4
Caption: Supplementary material
Genes (112): TM2D3, NUP62, PTDSS1, SF3B2, CLIC3, NAGK, RFX2, MACROH2A1, LIMK2, PRF1, RAB24, CDC25B, ACTB, IL10RA, BRD4, ARFGAP1, PTP4A2, SYTL3, POMP, USP11, BCL3, MAML1, BICRAL, CAPG, ZDHHC4, CLPTM1L, ARL4C, SMARCA2, ZHX2, SIGIRR, POU2F2, DESI2, NXT1, CCNG2, MAP2K1, PTGS2, AKIRIN2, PSMA7, HK1, PPP4R3A, IRF7, MCFD2, ERP29, HNRNPD, CD14, PIM3, MAPK1IP1L, SAT1, ST6GAL1, DPP3, MED16, SON, LGALS1, WSB1, RNH1, TCF3, SUCLG2, STOM, SNX9, PSTPIP1, BUD23, PDIA6, XAF1, RIGI, ITPR1, ING3, ARHGAP45, GALNT10, ARIH2, APLP2, CCDC47, WDSUB1, SYNCRIP, HERC5, AGPAT3, GOLIM4, RRAGD, SLC16A3, SLC43A2, PSIP1, HSPA5, MBD4, VPS9D1, DOK3, MAGEH1, TTYH3, ACSL5, CELF1, C1QB, PIK3AP1, ALOX5, CX3CR1, FLII, SIGMAR1, MRPL49, SLC75A1, FAM120A, CKS2, FNBP1, SLA, CNOT8, BMAL1, FNDC3B, IMP4, ZMYND8, TIFA, FYN, SLC35D1, SMAD3, ENO1, PILRA, JARID2

Column: mmc1.docx-5-M00453_IRF-7_P_6_520E-5_N_121_8_9
Caption: Supplementary material
Genes (110): RTP4, SH3BGRL, CXCL16, NFIX, DLGAP5, SP110, TAP2, HLA-F, ZER1, C1QA, FCGR3A, RAB10, CTSA, HERC5, RFX5, RAB20, IFI27, HLA-G, B2M, BST2, OAS2, CLPTM1L, VPS26C, MAPK1IP1L, HK1, CORO1C, ARHGAP17, DHX8, EIF2AK2, XAF1, MAP2K1, RBM8A, PHF11, IFNGR1, OTUD4, PDE4B, HLA-DRB3, OASL, ISG15, CLCN3, MTFR2, ITGA4, CLEC1B, TMED2, MAP3K20, LMO2, GNLY, IFI35, KHDRBS1, CX3CR1, TRIM44, PNKD, ATP5MC2, SAMD9L, CEACAM1, TRIM5, SYTL3, RIGI, NUMA1, AKIRIN2, CNIH4, OAS3, RNH1, MS4A7, MACROH2A1, WARS1, DEPDC1, IFIT3, PLSCR1, P2RY14, UBA7, PELI1, MPZL1, FCN1, CXCL10, SGPP1, PARP14, PPP1R2, MBD4, FAM3C, SIN3B, BTN2A1, UPF3A, CELF1, PMAIP1, WSB1, IFI44, IFIT2, PSMB10, HIP1R, PLEKHF2, ARIH2, GTPBP1, ECHS1, PARP12, CYSTM1, TNFSF10, NXT1, FPR2, SRRM2, NHSL3, LILRB4, RHOH, GAB2, CLN3, TLR4, STAT1, MGAT2, APBA3, STK24

Column: mmc1.docx-5-M00695_ETF_P_8_350E-5_N_428_31_5
Caption: Supplementary material
Genes (119): NACC2, METTL9, FNDC3B, MAPK1IP1L, GLOD4, AQP3, C11orf24, ATP6AP2, ARL4C, CALM3, NAAA, CYP1B1, URI1, CD63, BMAL1, ACTN1, ADM, CAMK2G, ARIH2, CORO1C, ECHS1, AGTRAP, EGR1, DHX30, ACTB, APRT, DNTTIP1, FAM3C, CUTA, CLPTM1L, CEBPA, ATP5MC2, ACSL1, CTSD, ESD, CPSF2, F2RL1, CALR, CCND2, RUBCNL, VPS9D1, ARFGAP1, CDC25B, CTBP1, ARHGEF3, TMEM258, CD2AP, CMIP, ADO, BCAT1, CDKN1C, CKS2, AKAP13, ADA, DNAJB11, ELF2, ACTR2, DUSP3, DUSP2, CREB1, DSTN, FAM120A, CKAP4, CIB1, BMI1, ALPL, CAMK1, POMP, APLP2, DEPDC1, AP3D1, CPSF1, DDX24, CTCF, TMEM50B, FAM20C, EIF3A, ARPC5L, MCMBP, KDM1B, CFAP298, CCNG2, ELAVL1, COPE, EIF5A, CYLD, CENPW, ATAD2, BCL3, ATF3, DYNC1LI2, DNAJB6, AGO2, AKIRIN2, EIF3B, BRI3, ALOX5, AAK1, VPS13B, JPT2, ADD3, CTSB, ANP32A, ATG16L2, DGKZ, DNAJA4, ATIC, BRD2, ELK3, AGPAT3, ENO1, FLII, CHST6, BRD7, DOK3, DIPK1A, FBXO6, CIRBP, DUSP5

Column: mmc1.docx-5-M00695_ETF_P_8_350E-5_N_428_31_5_1
Caption: Supplementary material
Genes (104): CNIH4, SPIDR, TMEM176A, FNTA, INPP1, NFE2L1, MX2, H2AX, MAP1LC3B, GORASP2, FOXO3, IL10RA, MAP2K1, ITPKB, SMAD3, MRPL43, LGALS1, KITLG, MAGEH1, HDLBP, HIP1R, HNRNPD, NFKBIA, ISCU, PLPP5, IL10RB, MRM2, IRAK1, MACROH2A1, HSP90AA1, SMCO4, MAML1, MTX1, KHDRBS1, JUP, CHMP5, GALNT2, HADH, GMEB1, FXN, GALNT6, G3BP1, NFIX, HMG20A, HSPA5, KLC1, FNBP1, STYXL1, SBNO2, PSMG2, NAMPT, KPNB1, MBD4, MPRIP, GALNT10, NCOA1, ITGA4, RUBCN, KPNA1, GTF2I, MICAL2, PNKD, UFL1, MPZL1, OTUD4, IL6R, PRPF40A, NDUFS8, HNRNPM, ARHGAP26, GNB1, MAFB, ITM2C, CCDC47, M6PR, FYN, LIMK2, G0S2, MTF2, HSP90AB1, GDI2, MDN1, HMGB2, HK1, GOLIM4, HMOX1, FXYD5, LY6E, MRPL49, KEAP1, MRPL47, GTF3C4, ICAM1, IFNAR2, TMEM176B, UBE2F, BLTP2, JPH3, KIF1B, FRMD3, HHEX, MAP3K5, HSPA8, HACD3

Column: mmc1.docx-5-M00695_ETF_P_8_350E-5_N_428_31_5_2
Caption: Supplementary material
Genes (127): PSAT1, RIPK2, PIGC, EFTUD2, TIA1, SNRPB, OPTN, QRSL1, SND1, PRP4K, SPTBN1, POLR2J2, SCAF11, PDXK, RHOA, UBE2J1, PDE8A, SOS1, UBE2D2, CTSA, SLC75A1, SPG7, TAP2, PPP4R3A, UBN1, RASSF4, PPP4R2, TIAM1, TENT4A, PSIP1, TCL1A, RERE, TRAPPC10, PAFAH2, RAB24, RFX2, SRP68, OPN3, SLC7A6, WNK1, RBM4, TPR, SELENOS, SNX1, SNN, ST6GAL1, SIGIRR, RBM34, ARID1A, SCAF8, PKN2, STK24, PTGS2, PPM1G, SMARCA4, TOP1, TST, RAP2B, SNRPD3, NMT2, SLC43A2, STK38, PSMA7, TTYH3, SLC30A1, TGFA, STK10, STX11, SRPRA, SURF1, SEC61A1, SCYL1, STAT2, PMAIP1, PTP4A2, STAT1, PCM1, NUP88, TRIM8, SOCS3, SLC22A15, SURF4, PREX1, RBBP7, SNX17, SLC12A7, TLE3, SRSF9, QPCT, PPP1R14B, TMED2, TMPO, PUS1, RIGI, SNRNP70, PTDSS1, PRC1, POLR2E, PDIA6, RNF138, SERBP1, TES, SNX9, RAB20, RFTN1, SLC26A8, RPA1, SERTAD2, PDLIM2, SPTLC2, PRPS2, NKIRAS2, CDK17, SPON2, SRSF4, TGFBI, P4HB, DESI2, SGK1, TSPAN3, NPC2, SF3B2, NUP62, TAF3, UHRF1, PRKX, SLC16A3

Column: mmc1.docx-5-M00695_ETF_P_8_350E-5_N_428_31_5_3
Caption: Supplementary material
Genes (21): WARS1, YWHAQ, BUD23, ZBTB1, USP1, XRN2, ZBTB25, ZNF317, USP31, EZR, VAMP3, USP7, UPF3A, YWHAG, MORC2, PTGR3, ZER1, ZDHHC4, UNC93B1, USP47, USP42

Column: mmc1.docx-5-M00258_ISRE_P_8_420E-5_N_120_8_8
Caption: Supplementary material
Genes (108): IFI44, KMO, OAS2, IL18R1, MX2, IFIT2, UBA7, NHSL3, STK38, SAMD9L, HLA-G, STAT2, LILRB4, B2M, PDXK, HLA-F, CFD, PLSCR1, ITGB7, CTSA, OAS3, HERC5, MED6, KHDRBS1, PMAIP1, OASL, RHOH, GYG1, BST2, RNF213, AIF1, HNRNPC, TRIM5, ECHS1, SECTM1, PRRC2C, GAB2, CYSLTR1, CXCL16, BLNK, STAT1, LILRA3, DAPP1, HIP1R, CEACAM1, IFIT3, TNFRSF17, ACTN1, EIF2AK2, ST6GAL1, RIGI, CASP4, DEPDC1, TOR3A, CXCL10, HELZ2, TLR8, BANK1, PDE4B, SPTBN1, NCK2, C1QA, GSDMB, SERBP1, MGAT2, ZC3HAV1, PRL, TAGLN2, LAP3, FOXO3, PDIA6, VCAN, TRIM44, WARS1, MX1, SMARCA2, CSNK2B, MCMBP, PPP3CC, EZR, ISG15, JARID2, BCL3, SOD1, IDO1, SLC15A3, PSIP1, CAPG, BUD23, SART3, PRKX, RTP4, NXT1, SLC26A8, CALM3, SYNCRIP, MAP2K1, IRF9, SSBP1, SH3BGRL, GPR84, KHDC4, NFIX, IFI27, ADA2, TOP1, INPP1, BCL6

Column: mmc1.docx-7-Gene_Symbol
Caption: Supplementary material
Genes (28): MBOAT7, HRH1, CLEC2D, SLC7A11, SLC4A11, UNC93B1, SCRN2, SAP30, ANK1, SLC6A19, FCAR, CLN8, DEPP1, GJB3, NFIX, PCYT1B, PPP1R3E, CELF5, CDK2, UBE2O, DOK1, TMEM59, CPB1, ADH7, SULF1, KMO, PDHA2, EPPIN

Column: mmc1.docx-8-Gene_Symbol
Caption: Supplementary material
Genes (22): RPE, SYNPO2, MRPL14, VRK3, NUP98, TMOD1, SRSF10, NFIX, URI1, MAP3K1, IFI27, VSTM1, USP12, LRRC70, SNCA, ZNF211, NUDT4, ST3GAL5, ITPA, DERL2, UBE2G2, ABHD5

Column: mmc1.docx-9-M00976_AHRHIF
Caption: Supplementary material
Genes (65): CNOT7, GNB3, KCNH3, ARHGAP8, FECH, CTDP1, DAP3, MAP4K1, FMR1, KRR1, HPS1, ASXL1, API5, ARPC2, AHCYL1, ENTPD4, EIF3G, DPP8, ITGA4, GTF2H5, CYTH3, PLEKHO1, MAN1B1, MEA1, MICAL2, ELF2, BTG1, LDHB, CKLF, HLA-G, CPT1B, ACP1, GPR157, ATP5F1D, EIF3B, TRAK2, MAP3K1, ANP32B, CHD3, IFIT5, ANK1, ATP5ME, DDX24, DYNLL1, AK1, CABIN1, BNIP3L, FBL, MPRIP, BNIP3, HNRNPDL, BTF3, GRPEL1, MDH1, CDC16, CNOT2, BAG6, ADD3, CDKN1B, BANP, SMG6, MAX, EPN1, MEF2A, GMPR

Column: mmc1.docx-9-Unnamed_1
Caption: Supplementary material
Genes (69): USP8, RBX1, TRIM32, UBC, USP10, TMEM123, RANBP3, TRAPPC10, NUDT3, UBXN4, MRPL14, WDR83OS, PCCB, SCAP, PSMF1, SFRP2, PRDX2, SKP2, THAP12, UBE2G2, PIM1, MRPS18B, YAP1, SCML1, PLSCR3, SNX3, RPS13, UXT, NUP98, SIK2, KAT2B, PAPOLA, SEC22C, RNF24, ZFAND5, SIVA1, MRPL57, TAX1BP3, SSR4, AKAP17A, MYO9A, PNMA6A, NDUFA3, MXD4, VPS28, MRPL34, SH2D1A, RAD23A, RIN1, NADSYN1, UCKL1, TXN, RPS20, SLC12A9, REPIN1, ZNF451, ELOB, SNCA, TCFL5, RING1, TMEM14B, STK17A, UROD, PHIP, RPIA, PNO1, RNF123, MXI1, NPB

Column: mmc1.docx-9-M00341_GABP
Caption: Supplementary material
Genes (69): MYG1, EXOC4, IFIT2, CSNK1G2, EIF3G, ERH, FYCO1, ESD, HLA-DPA1, DPP8, ATP5F1D, ARPC2, GLUL, LEPROTL1, DPM2, ASCC2, LPXN, FGL2, DVL1, PNISR, HPS1, ASXL1, B3GALT4, LCK, RHOQ, ATP5ME, KCTD12, ARPC5, CNPPD1, ATP6V0A2, CD2BP2, GPANK1, EIF3F, TRAPPC8, CPEB4, EPN1, CPT1B, LPIN2, ARHGAP4, ACP1, UBAC1, ACVR2A, COX5B, AP1S2, DDX5, ADIPOR1, DPM3, C1QBP, HMGN4, ARHGEF12, CDC16, EIF3L, GPR157, CELF1, G2E3, FAM8A1, AGA, CD247, EDF1, FNTA, CTDP1, DERL2, GSPT1, GPSM3, ING1, COX6B1, OARD1, AK1, HNRNPDL

Column: mmc1.docx-9-Unnamed_3
Caption: Supplementary material
Genes (82): SSR4, NIF3L1, SATB1, PIGH, SNX3, UBR1, PPM1F, SNX5, MRPS18B, PHB2, NUP98, TMOD1, ZNF83, ROCK2, SUGP2, PCGF1, PLSCR3, SIVA1, ATXN7, PBX3, OGT, RANBP3, ZNF394, TMEM123, AKAP17A, UBE4A, RAD23A, MRPS31, PAPOLA, UBE2G2, MXD4, NDUFA2, MED13, DPH3, TRIM13, SUPT7L, TERF2IP, RPL28, SLC35D2, RPL36AL, MINPP1, TSPAN5, MXI1, SIAH1, PRRC2C, NSUN5, TRAPPC10, OSBP2, RPS16, TAPBPL, RBM39, POLR2I, LSM1, TOMM40, MAN1B1, PPP3R1, PRP4K, PIGF, SYNE1, SECISBP2, TPP2, MKRN1, TOMM20, MEA1, TFB2M, MAP3K1, UBXN4, ZNF148, ZNF451, MYO1C, RIN1, VEZF1, PLAAT4, PRDX2, SKP2, LRRFIP1, MAP3K7, STAT1, ENTPD4, SIAH2, UCKL1, TRAK1

Column: mmc1.docx-9-M00797_HIF-1
Caption: Supplementary material
Genes (70): H2AJ, DPM3, ARHGAP8, CTDP1, GRPEL1, CTSF, ELF2, EIF3F, EPN1, ITGB1BP1, GLUD1, ASXL1, KRR1, ADAMTSL1, BAG6, AGA, PLEKHO1, EXOC4, DPYSL5, TRAK2, CDK6, RHOQ, ARL4A, API5, CD48, HEBP1, IGF2BP2, ANK1, HAGH, CSNK1G2, IFIT1, CNNM3, DRAP1, TMEM243, EIF3B, CD300A, CNOT2, ING1, HPS1, ACP1, ATP5ME, CDC16, KCTD12, IFIT5, BCLAF1, DDX5, DDX24, DCN, GNAS, HNRNPDL, DBI, AGRN, BNIP3, ANP32B, ARPC2, ATP6V1F, ATP6V0A2, AMPD2, HLA-DPA1, CD2BP2, CHD3, DPP8, FBL, CNOT8, BLVRB, DAP3, ERI3, FMR1, GPR157, MARCHF7

Column: mmc1.docx-9-Unnamed_5
Caption: Supplementary material
Genes (81): TFB2M, STOM, NFIX, TSPAN5, MAP4K1, TCFL5, TFR2, RPL18, NAP1L1, TCEA1, MYO9A, MXI1, PPP2R5C, ENTPD4, SLC12A9, MTDH, PSMB2, NCOA3, SLC25A37, MEF2A, TLE4, NADSYN1, PNO1, SCAP, NDUFB3, MCCC1, POLR1C, RIN1, RAD23A, NUP98, COXFA4L3, PRP4K, MAP3K1, MICA, MRPS18B, PSME4, PAPOLA, SETD6, SECISBP2, RAD9A, REPIN1, MEA1, TOMM20, SUGP2, MRPL57, UBC, RBX1, SIK2, TAGLN2, YBX1, LUC7L3, MXD4, MAN2A1, TXN, MAX, TERF2IP, SEC14L1, MAL, NUDT3, MDH1, MICAL2, MRPL14, PRDX2, PNMA6A, RALBP1, SKIC8, STAT1, KAT2B, RNF24, TAX1BP3, SNRPN, TMEM14B, SSR4, WDR83OS, TCF12, LPIN2, SPOP, UCKL1, TREX1, THAP12, SKAP1

Column: mmc1.docx-9-Unnamed_6
Caption: Supplementary material
Genes (6): NSUN5, ZNF146, VPS45, USP10, DPH3, VPS28

Column: mmc1.docx-9-M00778_AhR
Caption: Supplementary material
Genes (73): ANKRD9, RCBTB2, PTPRK, TMEM123, MDH1, CDC42EP3, MXI1, BANP, FTO, FMR1, CNOT7, GPR157, MAX, EPN1, C1QBP, ESS2, NADSYN1, AMPD2, PNMA6A, POLR1C, PHIP, DDX24, NR3C1, FECH, MRPL57, GTPBP8, CDC16, DAP3, AP2S1, RIN1, PAPOLA, GPR20, METTL15, PPP3R1, BEX3, EIF3L, GRPEL1, FBL, ATP6V0C, AHCYL1, KCNH3, ATP5F1D, CDKN1B, CDIPT, BPGM, BTF3, TRAK2, GMPR, DVL1, AK1, BLVRB, CHD3, CTDP1, EIF3B, PLEKHO1, THAP12, BNIP3L, KLF13, MAN2A1, DYNLL1, MRPS18B, ASXL1, GLUD1, NUDT3, HNRNPDL, MXD4, TRAPPC8, MRPL14, DIMT1, CAPRIN2, ELF2, COXFA4L3, RANBP3

Column: mmc1.docx-9-Unnamed_8
Caption: Supplementary material
Genes (19): RPS13, USP8, SNX3, TMEM14B, SLC6A8, SNCA, UBXN4, DCUN1D1, STK17A, RNF24, ZNF33A, SSR4, SCML1, ZNF451, TOMM20, USP10, TAPBPL, UQCRB, YAP1
